Source: Rummagene, which extracts columns of genes from supplementary tables. Genes are given as human symbols even where the study used another organism, and not in the table's order.

Genes (6): RPS24 RPS21 RPS13 RPS23 RPS17 RPS18
Column: Beilstein_J_Org_Chem-20-1421-s001.pdf-0-S2

Paper: PMC11216080
